Paper: PMC10077595
Gene lists read by software from the paper's tables and supplementary files (Rummagene). Names were converted to human gene symbols, whatever the organism studied; row order is not kept.

Column: bi2c00624_si_002.xlsx-Sheet1-Unnamed_2
Caption: bi2c00624_si_002.xlsx
Genes (11): ACAD9, ACADSB, ACAT1, ACOT9, GALK1, HSD17B12, PDHA1, PFKL, PFKP, PGM3, SLC25A11
